Source: Rummagene, which extracts columns of genes from supplementary tables. Genes are given as human symbols even where the study used another organism, and not in the table's order.

Genes (76): COL4A2 CLEC2B HLA-C CD99 HLA-DPB1 HLA-DRA ICAM2 ICAM1 JAM2 ADGRE5 EFNB1 LAMB2 KITLG PDGFD DLL1 DLL4 FN1 PROS1 AGRN SEMA6B EDN1 MIF APLN COL1A1 CX3CL1 TGFB1 PECAM1 PTPRM SEMA3F HLA-A HLA-B NAMPT F11R CD46 ANGPTL2 SEMA6A GRN COL4A1 CXCL12 THY1 GAS6 SELE CCL3 LGALS9 THBS1 VEGFC HSPG2 EFNA1 EFNB2 PDGFA MPZL1 HLA-F JAM3 HLA-E ANXA1 NECTIN2 LAMB1 TNFSF12 MDK CDH5 LAMA4 PDGFB ANGPT2 CCL14 ESAM PGF COL6A2 COL6A1 COL1A2 APP LAMC1 JAG1 HLA-DPA1 HLA-DRB1 ADM JAG2
Column: Datasheet3.csv--ligand

Genes (66): AXL GLG1 KLRC1 PTPRM APLNR KLRB1 EPHA2 JAM2 CD74 NOTCH4 FLT4 JAG1 LRP1 PDGFRB EPHA3 PECAM1 EPHB4 CD55 CD47 MPZL1 ITGAL NOTCH3 FPR1 PILRA KLRC2 KLRK1 EDNRA NOTCH1 CXCR4 NUCLEOLIN SPN PTPRC CALCRL CD99 SORT1 SDC2 DAG1 PLXNA2 CCR1 TNFRSF12A HAVCR2 TEK CD4 CD36 EDNRB FLT1 CD8A INSR NOTCH2 KIT PDGFRA ESAM ACKR3 F11R CD44 TLR4 TIGIT MERTK CD8B LILRB3 JAM3 FPR2 CX3CR1 LILRB1 CDH5 KDR
Column: Datasheet3.csv--receptor

Genes (26): MIF GRN VEGFA THY1 APP CD99 PTPRM THBS1 AGRN NAMPT CD46 MPZ CDH5 SELE PECAM1 KIT ESAM F11R FN1 TNFSF12 CALCR ANXA1 ADGRE5 PROS1 CRYGC RNASE2
Column: Datasheet3.csv--pathway_name

Genes (30): ICAM2 CD99 HLA-DRA CCL3 NAMPT HLA-B ESAM CLEC2B ANXA1 HLA-C FN1 HLA-DRB1 HLA-E LAMA4 CDH5 COL4A2 COL1A1 THY1 MIF HLA-A CCL14 APP COL1A2 HLA-DPA1 COL4A1 LAMB1 PECAM1 HSPG2 GRN COL6A2
Column: Datasheet4.csv--ligand

Genes (20): KLRB1 CCR1 KLRC1 CD74 CD8B PECAM1 CD44 DAG1 FPR1 CD8A CDH5 FPR2 KLRK1 ESAM PILRA INSR ACKR3 KLRC2 SORT1 CD4
Column: Datasheet4.csv--receptor

Genes (12): APP CDH5 GRN CRYGC PECAM1 THY1 NAMPT FN1 ESAM ANXA1 CD99 MIF
Column: Datasheet4.csv--pathway_name

Paper: PMC12722891
